Source: Rummagene, which extracts columns of genes from supplementary tables. Genes are given as human symbols even where the study used another organism, and not in the table's order.

Genes (31): ACTN1, ARHGEF1, ATP5MG, DKC1, EEF1G, ERCC3, FANCL, FBXO27, FTH1, FXYD3, HDAC10, IPO7, ISCA2, LDHA, LYPLAL1, MPZL2, PCLAF, RNASEH2A, RPL13, RPL35A, RPL36A, RPL37A, RPLP1, RPS11, RPS19, RPS24, RPS3, RSF1, TRAF2, TZMP1, XPO1
Column: 41392_2026_2876_MOESM1_ESM.docx-3-Gene_stable_ID; 41392_2026_2876_MOESM1_ESM.docx-3-Gene_name

Genes (25): ASCL1, BAMBI, CDK7, CTNNB1, ERBB3, GAPDH, GPR161, ID3, JUN, KLF4, MEF2C, MET, MYC, NANOG, POU5F1, RARA, RASGRP3, RIGI, SH3BP4, SNAI1, SNAI2, SOS1, SOX8, STAT1, ZNF384
Column: 41392_2026_2876_MOESM1_ESM.docx-7-Gene

Paper: PMC13677724
